Paper: PMC4793270
Gene lists read by software from the paper's tables and supplementary files (Rummagene). Names were converted to human gene symbols, whatever the organism studied; row order is not kept.

Column: srep23202.nxml--Target_Genes
Caption: and significant interactions for the ten regions in 6 cell lines are listed in **Table 2**  The most common and significant chromatin interactionsUBE2Q1KCNN3PPP1R15BPIK3C2BNFASCHS1BP3C2orf43CAPGUSP39TRIP13LOC100506688RFX6GPRC6AMYCPVT1PCAT1CASC8AGAP7ANTXRLP1LOC338694
Genes (13): CAPG, TRIP13, UBE2Q1, GPRC6A, NFASC, LDAH, RFX6, MYC, USP39, HS1BP3, PIK3C2B, PPP1R15B, KCNN3
